Paper: PMC5470989 (part 5 of 11)
Gene lists read by software from the paper's tables and supplementary files (Rummagene). Names were converted to human gene symbols, whatever the organism studied; row order is not kept.

Column: oncotarget-08-34534-s006.xlsx-KIRP-Symbol
Caption: Supplementary Table 7 presents the numbers of DE genes between highly-advanced and lowly-advanced cancers. **Supplementary Tables 8**
Genes (1263): ISLR2, COL12A1, ARK2C, TTK, ANGPT2, TOX, KLK6, RTN4RL2, GRIN2B, APBA2, HECW2, LHX1, DPT, ADORA2B, SP5, HAPLN1, DIAPH3, GPR37, XPOT, BRME1, ZMAT4, CACNG6, GJC1, MECOM, CLDN11, TMTC1, FAM184A, DUSP9, ADAM11, TMEM207, SLC7A1, NKAIN1, SMOC2, THSD7B, ULBP1, CNN1, TAGLN, CACNA1C, PSAT1, RBM46, KIF1A, DHRS2, ZIC3, CD34, ATAD2, ZIC2, PGC, FOLH1, CACHD1, WDR76, THBS4, OR51E2, ITIH2, SIPA1L2, ADORA1, FATE1, ADRA1D, ESCO2, CAVIN4, UBD, MFGE8, MAP2, GJB5, MSI1, FBXO43, SPOCD1, FAP, ADH1C, FAT2, BDKRB1, APCDD1, ABCA12, CCL19, EYS, CTNNA2, OMD, HTRA3, CBX2, PLK1, JAM3, ADAMTS4, TBX18, MAGEA3, BCAN, CASQ2, APOBEC3B, SRXN1, PAK3, TAF4B, ABCB6, SHMT2, SMPX, PRSS35, INHBA, PCDH17, ADM, LGI4, LGALS4, KCNE4, CDCA7, GLRA2, TMEM119, BMPR1B, KIF11, NR5A2, PDZD2, GABRB2, IL1R2, SQSTM1, SAMD5, ADAMTSL1, SGO2, CYP26B1, UGT1A5, STC1, SLC43A1, SMIM43, TCF15, PIM1, TP73, FLT1, STEAP3, SHISAL1, OTOF, KIF4B, RASD2, SPTBN4, NELL2, IRX1, KRT20, BRI3BP, PRSS12, RFLNB, THY1, ZFHX4, DSCC1, TSPAN2, SYT14, PGF, ADAMTS15, NDNF, ARX, SEMA3D, BDKRB2, LTA, EBF3, KCNK12, AQP6, CACNA1E, PIR, DCHS2, PHKA1, GPR27, TLCD3B, COL5A2, KASH5, OLAH, SLC17A7, ELOVL4, ARHGAP11B, TERT, RECQL4, SCN4A, PRND, IRX2, FAM174B, DMRT1, CRB2, ADAM15, GPR161, IGFN1, DDIAS, HELLS, C3orf70, MTBP, S1PR3, HCN4, CAMK2N2, GLI1, HOXD4, AHSG, BIRC5, RNF128, LRRC4B, LMO1, UGT1A3, CDC6, PODNL1, KCNC1, PIMREG, LTBP1, TG, ADAM22, LGSN, BRSK2, MN1, SOX11, TROAP, ADGRA2, CEP55, TFAP4, NUDT5, WIF1, MAD2L1, FAM111B, SLITRK6, CDCA2, TRIM16, PADI3, NKD1, TRIM71, SYT7, CDH13, DEPDC1, KCNQ4, DNTT, DIRAS2, FBLN2, CCN5, PHEX, MTFR2, RUMY1, DDR2, HSD17B6, RUMY2, HOXB13, ZNF488, EDNRA, DES, CACNA1H, PDX1, PRR16, FCN3, NCAPH, CLIP3, LMX1B, MYBL2, XKR6, SQLE, FAM124A, IGF2, INSC, CHAC1, RIPPLY3, KIRREL2, TBX2, GAS1, SOX3, TACC3, SNCG, ADGRG1, DISP3, ERBB4, KLK11, CA12, FZD7, GDF10, COL11A1, LY6K, HEYL, ZNF536, PCSK5, PCDH7, NUAK2, ZNF695, RNF112, AICDA, DCLK3, NEK2, KCNK3, NAT16, ISM2, ABCC3, GPC3, ANXA8L1, MGAT3, GDF15, BACH2, SLC5A2, JPH1, OLFML1, FASN, ZFR2, NID1, GOLT1A, LHFPL6, FOXA2, KIF18A, LINGO1, CALCRL, RDH10, ACVR1C, MELK, CDH11, ISM1, JAKMIP3, CCN4, PLEKHS1, PCSK2, KCTD15, NPTX1, C2CD4A, SPSB4, LBP, ANO1, KCNK9, GAL3ST2, KIF26A, PRC1, TOP2A, EGFL7, IDO1, SLC38A3, SLC7A2, GBP4, EGFL6, ZNF114, GUCA1C, TRIB3, BYSL, VTN, PDE3B, MTSS2, ACAN, OTX1, SLC51B, LAMP3, DLK2, MAEL, ST3GAL4, GJA5, PPP2R2C, TEX19, TXNRD1, MMRN1, PXDNL, CHSY3, ZIC5, NKX2-5, ELN, PAQR4, SLC7A5, PLXDC1, CENPF, LMOD1, KNG1, LAMA1, GDF3, ASIC1, CSPG4, MAPK12, SKA1, IL17D, EFNA5, SLC1A7, HJURP, CYP4F11, CRISPLD1, PTGIS, FNDC1, JPH3, SALL4, H2AC25, CDT1, PRRX1, PIF1, LRP8, FXYD1, LRRC3, BRCA2, RAX, ACTA2, PTHLH, VGLL3, PHF21B, SYT1, TSPAN7, MCM4, CDON, ELAPOR1, LMNB1, KISS1R, TMSB15A, KIF18B, ZNF648, AIM2, STEAP1B, FAM163A, RAB39A, NRCAM, SBSN, SERPINA7, MDGA2, HCN2, PRR5L, NKX6-1, IGSF21, AKR1C3, LRRC10B, KIF23, ERCC6L, PDE1A, MGAT5B, MND1, SLITRK2, RACGAP1, SLC2A1, PRELP, NXPH3, CXCL9, GIPC3, GREB1, CA8, TP53I11, LAMP5, SEMA3A, TMEM121, GMNC, UGT1A4, C14orf132, TRIM58, SACK1A, LZTS1, KCTD8, SEMA7A, FOXF1, TMEM266, CNGB1, TOX2, NOS3, NEURL3, TMEM200C, DYSF, MKX, MAPK8IP2, PAGE1, MEOX1, CATSPERG, HBQ1, PDE1C, PSG5, HSPB6, ITGBL1, PTP4A3, ANK2, DLX5, ISLR, HHIPL2, GLT1D1, REN, ZNF492, CCNF, GPR4, IL15RA, TFAP2A, KIAA1755, FETUB, CDH8, HAPLN3, ANLN, COL10A1, CRACD, MLLT11, IRS2, ANO3, VAT1L, NXPH2, SLC13A3, MNX1, SOX18, SHOX2, HOXD10, PCDHAC2, FZD10, C2orf72, SPX, NPM1, DIRAS1, NETO2, CDH5, APLNR, TRPC4, TICRR, NIBAN3, NUDT11, TNFSF9, HMMR, IFI16, TRAM1, GATA6, ALDH1A1, FIBCD1, KIFC1, KCNC3, EN2, CDC20B, PITX1, CXCL10, QPRT, NRARP, PRLR, MAPT, UGT3A1, C1S, NECAB2, MYLK2, KLHL13, EPOP, SRPX2, EXO1, CTNND2, IL20RB, LGI2, REM1, PTPRR, SYNPO2, TMEM185B, MYOCD, LMTK1, CSMD2, CENPE, UBE2S, CD70, KCNG1, MEIS2, PDE3A, SACK1D, FRMPD4, SCG2, SULT1E1, CPS1, TAT, AFP, RYR2, KRT39, DAND5, DACT3, RDM1, C20orf141, KCNG3, CHRNA5, CRABP2, SLC6A1, LDLRAD3, ESPL1, UCK2, SIX1, MDFI, ATP1B2, CXCL11, RAMP2, ADAM19, H2BC12, GDF1, CCM2L, RASL10B, IRAG1, PABPC3, PABPC1, VEGFA, CNTNAP2, BUB1B, CHST4, MEDAG, CTHRC1, SORCS2, CNTN2, GPRIN1, ADA, FOXA1, GAP43, SLC35F1, CYP2B6, APCDD1L, LOXL2, CALHM5, FAM162B, HTR1D, KAZALD1, FGF5, COMP, GPBAR1, GAS2L3, POC1A, C5, LEFTY2, MAP1LC3C, FN1, IGFBP3, FBN1, SKA3, GJA3, F2RL2, NEURL1B, EPHA5, VEGFC, DUSP4, CA9, GATA4, PTTG1, LY6H, PYCR1, SRPX, LRRC32, GLI2, DGAT2, EGFLAM, SPINK13, STRIP2, KCNJ8, CDK1, KIF2C, FLRT2, INA, LRCH2, RGS20, FOXG1, ADAMTS2, ZNF365, COL6A3, UHRF1, PAH, FKBP10, SERTM1, STRA6, MANEAL, DPYSL3, PRRX2, ME1, RGS17, CCNE1, SLCO1A2, AURKB, PEAR1, TKT, PANX2, KLK1, TRAM1L1, FOXP3, HS6ST2, GBP1, SCUBE3, FADS2, FABP6, MYC, ZFPM2, GPR143, GPR156, CYP26A1, C16orf96, EBF1, NEB, PKMYT1, RUMY4, LMO3, OSGIN1, KLHDC8A, ARHGAP11A, FOXD2, NTSR2, HOXD9, HOXC13, SAPCD2, EIF4EBP1, SUCNR1, FHL5, BOP1, FSTL5, RAB27B, OSBPL6, AVPR2, FAM171B, CENPM, VSIG1, ACSF2, RGS9BP, SRRM3, HHIPL1, PYGM, PI16, SLC7A11, GUCY1A2, B3GNT4, ADAMTS12, PTPRQ, GATA5, ACTN2, DISP2, STK26, STAMBPL1, GABRE, BRIP1, CENPK, F2, GPC5, DDN, OIP5, PIEZO2, G6PD, CKAP2, COL22A1, CR1L, TCN1, UST, RFTN1, FDCSP, IL3RA, UGT1A8, ARHGEF4, H3C10, DLL4, EFEMP1, DUSP26, DTL, SERPINB4, MYH11, EBF2, CMBL, CHST2, C1QTNF2, L1CAM, SPAG5, TBX20, CDCA3, CPN1, MCM2, ATP1A3, CD177, SEMA6B, A2ML1, EID3, CCL20, FMN2, SLC34A1, CACNA1S, ADGRL3, COXFA4L2, ROR2, GAGE4, PITX2, TBX4, TNFRSF9, KCNN3, ACBD7, POSTN, NEFL, IFITM1, STMN2, TRIP13, GTSE1, FAM81A, SSTR2, CPLX2, MPP3, PMAIP1, SLC7A7, DIPK1A, FANCI, GDPD5, LAG3, CILP2, SCG3, DNMT3B, PAICS, NXPH4, PLXNB3, NDC80, PRDM16, CSRP2, CACNA2D1, GNG4, CACNA1G, BUB1, AFM, GINS1, FLT4, BGN, B4GALNT4, SNX16, TNNT1, PRSS3, DLX1, CYP7B1, NKD2, GAGE2D, SLC39A14, NLGN4X, CYP4F3, TSKU, EPHB1, PARPBP, SYNPO, CES4A, CCDC80, DMRT3, CALCB, HOXD11, CRHR1, GSC, PPARGC1B, MTTP, LRFN1, HROB, ZNF703, MYO16, PDE10A, KYNU, FOXS1, DLX6, C8G, FUT9, CDKN2C, SLC18A3, GNAO1, RAPGEFL1, CCNJL, IFNG, GRID1, COL15A1, APCS, GREM1, AK5, NPHS1, CNKSR2, TPX2, ABTB3, E2F7, CHGA, STAC, POPDC3, ELOVL2, ADCY3, MAGEA6, ABCC8, GABRB3, RHBDL3, KREMEN2, NEGR1, HASPIN, PTPRS, RORB, FOXF2, KIF14, MKI67, ITPKA, CHST8, NUF2, ZP1, SH3BP5, TTLL6, COL5A1, TINCR, TMEFF1, NUP210, DPYSL4, C1QTNF7, ARID3C, EPHX4, CDCA5, ZNF469, LTBP2, UBE2T, SCN9A, LONRF2, MEOX2, PPEF1, ABCC2, AFAP1L2, RASSF9, CCNB2, PRIMA1, BCL6B, HSD17B2, BTBD16, PCSK6, UGT1A1, XKR9, EN1, CNTNAP1, C8orf48, COL1A1, PLK4, IGLON5, UGDH, PTPRN, ESM1, SFRP4, C1QL1, SLC6A3, WT1, GINS4, XRCC2, AOC3, TAFA5, CCNA2, AMBP, UGT3A2, PRR11, CIP2A, NGFR, DAAM2, PRODH2, CDK5R2, CREB3L1, VGF, TMEM132B, TALDO1, ZIC4, PDGFRB, LY96, KIR2DL4, PCDH18, NOVA2, SYCE2, DRP2, TWIST2, ARHGAP20, TGFB1I1, TMEM40, DPP10, SPATS1, COLGALT2, MSX2, C16orf89, E2F2, PLPPR4, GABRA5, GCNT3, FST, COL16A1, RUFY4, FOXE1, RIPK2, CEMIP, TMEM158, NT5DC3, ARAP3, IL13RA2, GPR15LG, GALNT17, IP6K3, ADAM23, F2R, HIGD1B, OLFML2B, HOXA13, LDLR, FGF7, SLC6A17, PLS3, LHX6, COX4I2, TPD52, NR0B1, HOXD3, ZNF385D, SLC35G2, EPHA3, COL5A3, FOXC2, CHRM3, MINAR1, E2F1, CLGN, UPK1A, MCM10, MRGPRF, ORC6, OLFM2, COL1A2, UBE2QL1, OR51E1, PROCR, ANKRD1, IQGAP3, ACTG2, STYK1, LHX2, MMP16, UNC5B, ANGPTL2, CDC45, ZNF467, UGT1A10, PLAC1, PLA2G5, SPAAR, BRINP2, EPHB3, B4GALNT1, EME1, UGT1A9, ASB9, COL24A1, ADRA1B, CDC25C, MTHFD2, CEACAM1, DIPK1B, OSR2, COL3A1, NKX2-8, KIAA0319, DEPDC1B, IBSP, CPEB1, PCDH12, RAD51AP1, NES, PRTG, STOX1, CA2, GPRC5A, ILDR2, GPX2, LRRC17, CACNA1B, STUM, P4HA3, EYA4, RRM2, ADGRG7, NQO1, PLD5, FANCB, JAKMIP1, CDKN3, CR2, LRP3, GPRC5B, MSRB3, TRPC6, C5orf46, PI15, NOTCH3, DPYSL5, PLN, CENPI, PAEP, CCDC169, F12, OGN, PALM2AKAP2, GAD1, NEXMIF, IL17B, GCLM, PEG10, STC2, CERCAM, GPR19, HPCAL4, UBE2C, RSPO3, ST6GALNAC3, MGP, PLA1A, NALCN, ST8SIA4, KDR, GPR176, SHCBP1, POLQ, DERL3, PYGO1, PLCB4, ATG9B, EGF, SLC16A1, CD248, MAGEC2, HMCN1, PTGER3, PGR, ADRA2A, TMEM59L, CKS2, TYRO3, MSC, CHST6, KIF20A, MYOZ3, BARD1, SPC25, XK, KIF4A, KIF15, RAPGEF4, RAD54L, RGS14, CENPA, FAM133A, PRSS23, ISL1, GJA4, UPK2, AKR1B15, NCAPG, EPHX1, MAGEL2, NPBWR1, GINS2, DLGAP5, ELMOD1, CDCA8, TRIML2, CEACAM19, NOTUM, SCRG1, HIF3A, HOXA11, SLIT3, MMP1, CSPG5, SPC24, EPB41L4B, PREX2, RHBG, SLC30A3, TSHZ2, NUSAP1, RAD51, ADAM33, FOXM1, FAM171A2, AFF2, ASPM, CDC20, BICD1, PRTN3, MACIR, NPTX2, MYCT1, CLSPN, ADCY1, ASTN1, ALX1, MFAP5, SH3TC2, ALDH1L2, PCBP3, MGST1, UGT1A6, DLL3, E2F8, WDR62, ITGA1, BLM, CPXM1, ITGA11, KIF20B, PDLIM2, PCDH1, MEIS1, TRIM67, KNL1, IGF2BP3, NALF1, NKX3-2, RGS5, NEIL3, GAGE2A, ASPN, FBLN1, DNAH5, SYCP2, LEF1, GRIK3, RASL11B, GAGE12J, IL1RAP, CYP2C18, IL21R, ADAM7, PAMR1, UGT1A7, MAP1B, ZNF367, TWIST1, SCML2, GAGE12D, DKK2, GDF6, SLC6A15, KPNA2, PCLAF, MYLK, KLHL23, CCNE2, AKR1B10, CCDC150, MAT1A, COL8A1, HOXD13, PHGDH, FOXD1, NRG1, DYNC1I1, TEX15, TNFRSF4, AURKA, NPAS1, TMEM179, HSP90AB1, CCNB1, SERPINB3, LYPD6, SLC22A8, ACTL8, COL14A1, FJX1, DOC2B, RASL12, RTL9, VAX2, TK1, CSF1, SGO1, CHST1, CGREF1, RGS16, ADRA2C, APLP1, COL4A1, CRYAA, CXCL13, TSPAN5, UNC13A, SH2D2A, EPHA10, PBK, PODXL, CDH17, ASPH, CKAP2L, CREB3L3, GABRD, SMC4, KISS1, TLE6, CHAF1B, GPR162, CENPU, ASF1B, APLN, LEFTY1, CERS1, FAM216A, MAP7D2, PMCH, SFRP2, ACTC1, ADAM12, PKD1L2, PDGFRL, ORC1, NGF, NCCRP1, ADAMTS6, SUSD5, CPT1C, SPINK1, PLAAT1

Column: oncotarget-08-34534-s006.xlsx-LIHC-Symbol
Caption: Supplementary Table 7 presents the numbers of DE genes between highly-advanced and lowly-advanced cancers. **Supplementary Tables 8**
Genes (53): EPO, HMGA2, RAD54L, GLP1R, RCOR2, DCHS2, GDF1, PPFIA4, SAPCD2, DZIP1L, PITX2, NXPH4, CTSE, PYCR1, BRSK2, C3orf52, CASKIN1, SLC11A1, DCAF12L1, LGALS14, NT5DC2, SOX11, FZD8, EPHA6, H2BC9, SLC7A1, NPTX1, TEX15, CA9, CKAP2L, TICRR, ADORA2B, ZNF488, ANLN, FOXE1, PCSK1N, ECT2, ZNF280B, TFAP2A, PNCK, CDCA2, PPP1R14C, CERS1, LYPD6, MMP10, PKM, A4GNT, B3GNT4, SLC34A2, CEP55, SCTR, MMP1, SLC6A8

Column: oncotarget-08-34534-s006.xlsx-LUAD-Symbol
Caption: Supplementary Table 7 presents the numbers of DE genes between highly-advanced and lowly-advanced cancers. **Supplementary Tables 8**
Genes (10): MT1A, FGF12, KLK6, KCNF1, RAET1E, IGFBP1, VWDE, HOXA11, ELOVL6, SH2D5

Column: oncotarget-08-34534-s006.xlsx-THYM-Symbol
Caption: Supplementary Table 7 presents the numbers of DE genes between highly-advanced and lowly-advanced cancers. **Supplementary Tables 8**
Genes (216): STXBP1, EMX1, CNTNAP5, SPR, HTRA3, TMEM63C, SRXN1, F12, NECTIN4, AHNAK2, EIF4E1B, ROS1, RHOV, TSPAN17, CEP15, GLRX2, GTF2IRD1, SLC6A17, PCDHB16, PLXNA1, PLEKHG3, KDF1, SPATA12, HEPH, THBS2, ACP7, MAPK8IP1, CRYBG2, TAFA4, FAM174A, MFSD2A, MUC20, ASPN, PTPRH, PCDHA11, P4HA2, LRRC32, RAET1G, VDR, SLC35F2, BAIAP2L1, HOXC10, SHC3, CORO2A, FSTL4, MAGEA4, NTSR2, PITX1, CLDN18, SLC12A8, NKAIN1, ITGA11, SDC1, CYP4F11, PCDHA8, IER5L, ENTPD2, LPIN3, FAM234B, FGFBP1, PCDHB3, SRRM3, ABCB9, TMEM270, UBTD1, GPRIN1, NOL3, UNC119, CTXN2, TEX14, SLC8A2, COL22A1, COMP, TMEM40, CERCAM, TRPV4, RAB11FIP4, GPC1, SLC41A1, LUZP2, PCDHA5, SDR16C5, MANEAL, KCNH2, SLC49A4, PKHD1, STC2, ANKEF1, ADCY3, CADM4, HYAL3, COL16A1, SPINT1, TBX4, SGCD, ABCB6, CKMT1B, HOXA11, ANK1, EPHB2, LGALS14, HOXC4, PXDNL, IGSF9, DGAT2, STOML3, GRN, SLCO3A1, TRAM1L1, SLC25A18, NPDC1, PCSK9, MAPRE3, ONECUT2, LSR, CDKN1A, HOXA13, GADD45G, TGM5, MESP2, ARSF, MMP1, MAT1A, CHST3, PCDHA2, ECM1, SP9, S100A16, AARD, SSC4D, SLC22A5, EMP2, TLCD3A, TMED3, ARHGDIG, HOXC5, SYT7, RHBDL2, FAP, SAMD14, AGAP1, SLC2A8, TBX5, SLC2A1, PARD6G, PERP, GLTP, COL8A1, GAA, CARD14, PCDHB8, CKMT1A, SPMAP2, PHYHIP, PCDHB6, GJB5, AK1, DISP2, CRISPLD2, P2RY2, HOXD4, VAV2, VANGL2, PCDHA1, SNCB, SLC35E4, PAQR6, ALOX15B, WNT10A, MTCL2, PWWP2B, HOOK2, WNT4, PLAC1, MOCOS, F11R, POSTN, SCEL, CCDC149, FOXL2, TYRO3, SIL1, CHCHD6, NUDT14, TMEM132D, SMPDL3A, RAB26, ZDHHC9, GAREM1, RAP1GAP, CYP2J2, PCDHB9, SEMA4F, POM121L2, FOXA2, ANGPTL2, PIERCE1, COQ2, LRGUK, PCDHA6, HSPB3, RDH12, VAX2, CPNE2, WWC1, LCE1C, CORIN, HGFAC, PRXL2A, AFMID, PCDHB12, FIBCD1, SLC25A48, FAM78B, FAM241B, LRRC15

Column: oncotarget-08-34534-s006.xlsx-THCA-Symbol
Caption: Supplementary Table 7 presents the numbers of DE genes between highly-advanced and lowly-advanced cancers. **Supplementary Tables 8**
Genes (309): DRP2, IGFN1, SOX11, TMEM184A, TCN1, ALDH3B2, SAA1, PDE4C, SERPINA1, RAB27B, ALPK2, S100A10, RASGRF1, MMP1, CD207, SYT12, LGALS3, NKX3-2, CRLF2, PSG8, RP1, ESPN, TMPRSS6, LRRN4, DSC2, EGLN3, CPA3, XDH, PCOLCE2, NMU, FGF14, HOXD9, UPK3BL1, HOXD1, ADAM12, B3GNT3, C1S, BEAN1, AZU1, MATN3, KLK6, OMD, SPTBN2, HMGA2, COMP, C2CD4A, RHOV, CDH22, FRMD5, GABRB2, KLK7, FCRLB, MEGF10, CD177, PODNL1, ADGRF4, CADM3, EPHB3, DEPDC1B, SLC6A20, C1QL2, FCHO1, CST5, ARSI, OGN, S100B, LEMD1, COL11A1, COL8A2, VSNL1, MMP12, SYTL5, FCER1A, IL22RA2, CXCL8, P2RY6, CCL17, MMP23B, IGFL2, CLDN16, STEAP1, CAPN8, COL1A2, MFAP5, SFRP4, COL10A1, MMP10, LY6G6C, CST4, IBSP, EN1, DCSTAMP, IL37, PPP1R1B, KRT16, LRRC15, CYP2S1, XG, COL1A1, CCN4, ST6GALNAC5, SFTPB, PLAU, SPRR1B, NNMT, NALCN, APOD, SCARA5, EPYC, SLPI, MMP13, RFLNA, CH25H, CORIN, GREM1, FAT3, BMPR1B, LOX, SCNN1A, CD1A, DMBX1, SACK1A, RAET1E, GOLGA7B, CEACAM6, TM4SF4, CITED1, MYBPH, SLCO4A1, WNT2, PTPRN, CHI3L1, ADCY8, COL12A1, WT1, TREM1, FUT9, LIMS3, SLC19A3, S100A4, HOXD10, OR13A1, CTSK, MCEMP1, GRIA3, SERPINF1, CST2, PNPLA5, IVL, LAMB3, CYP1B1, MME, KCNN4, CXCL1, SRPX2, ELANE, COL5A1, CXCL5, ASPHD1, LOXL1, FAP, KLK11, COL7A1, SYT1, GJB3, KRT80, TNC, PLAUR, CCL22, SPOCD1, CD1C, RAET1G, SERPINA3, PPBP, KLK10, CCN5, DHDH, LCN2, C19orf33, ABCA12, MAB21L4, SFN, PSG4, KLK8, VGLL1, LGR5, CLEC5A, NECTIN4, FST, EVA1A, CATSPER1, ICAM5, CD1B, RASL11B, SSC5D, GRP, NKD2, NGEF, WNT7A, LTB, C1orf116, THBS2, ADAMTS14, LIPH, VCAN, CST1, TINCR, S100A2, TACSTD2, PSORS1C1, TMPRSS11E, SPON1, CYP26A1, RXRG, SDR16C5, SFRP2, ITGBL1, MMP11, TIMP1, HLA-DQB2, CCNA1, CDKN2A, PDZRN3, KCNQ3, MMP3, FUT3, ALOX5, IL1RN, ALOX15B, KRT19, ITGA11, POSTN, CDH11, EREG, LAMP5, VTCN1, NAPSA, EPHA10, MMP9, RETN, SCEL, SIGLEC6, PSG1, SIGLEC15, CCL20, MUC1, PLPP4, CST6, SLC34A2, COLEC12, FAM178B, BIRC7, CTHRC1, CDSN, COL3A1, CD70, SEZ6L2, IL36RN, CLEC4F, SERPINB7, LUM, SLC18A3, CXCL17, KRT15, CRABP2, BEND6, FBLN1, MARCO, DCN, INAVA, MACC1, LAD1, MYO1G, MMP7, TMEM92, CD1E, DIPK1C, ASPN, ADRB3, IGFBP6, SEMA3C, CCL13, FAM20A, STRA6, FN1, HES2, CPZ, SERPINB2, PDZK1IP1, TMPRSS4, PDLIM4, S100A6, TUBB3, SLC27A6, STAC, APCDD1L, SAA2, GALNT5, HAS1, UNC5CL, CSF2, TNFSF4, AHNAK2, MUC21, FOXQ1, XPNPEP2, SULT2B1, WIF1, SHOX2

Column: oncotarget-08-34534-s006.xlsx-UCEC-Symbol
Caption: Supplementary Table 7 presents the numbers of DE genes between highly-advanced and lowly-advanced cancers. **Supplementary Tables 8**
Genes (425): TUBB4A, UST, MKRN3, PCDH10, LRRC14B, BARX1, GAGE1, SHOX2, MAGEC2, PDCL2, POU6F2, FOXD1, GCK, SSC4D, FXYD2, ATP1A3, SCN4A, BRINP1, THPO, SCHIP1, KRTAP2-1, DUSP26, NCAM1, SLC30A3, SLITRK2, SLC8A1, PPARGC1A, PTPN13, ZBTB8B, LRRN2, GAGE2E, NEURL1, RFX4, NXPH2, GAGE2A, HMGA2, ELOVL2, SST, SLC6A13, DOK5, MAGEH1, STON1, TANC2, IGSF1, TRHDE, GLIS2, RASSF10, ZSCAN23, COL22A1, NOVA1, KIAA1549L, BTBD19, MPP2, TMPRSS6, GCGR, KIF5A, SIX3, GAGE12F, TCEAL2, NR6A1, NOL4, UNC13A, TEX15, ELOVL4, PPFIA2, IGF2BP1, CPS1, WNT10A, CEND1, HFM1, CRYAA, ADAMTS16, LYPD2, TINCR, PDLIM3, DNER, SYT13, HOXA3, SPSB4, MAGEA11, CLDN6, HDX, PXDN, DLL3, SGCG, TM6SF2, MAGEE1, ZNF334, KCNK9, ENAM, SYNGR3, GABRQ, SLITRK4, YBX2, LRCH2, FAM131C, SOHLH1, BNC1, GDPD2, HAPLN4, KLK5, HIF3A, RGS9, FAM133A, DDX25, SGCE, CILP2, P2RY6, PNOC, PCSK1N, FBXO27, GAGE8, CPEB1, TSHR, RHOF, MX2, NKX2-8, AGBL4, GAGE12J, KCNJ4, EPHA6, COL8A1, L1CAM, CRHR1, NPR1, FXYD7, SCN8A, HPSE, PELI2, LHX1, SORCS3, JAKMIP2, SSX4, ABCG4, TMEFF1, CDKN2A, ITGB3, CCDC88A, GAGE2B, ITPRIPL1, NPW, APOE, GALNT13, CLDN19, C1QL1, COMP, CLCNKB, MB21D2, WDR17, CGB7, GLP1R, ITM2C, ANKRD33, EGFL6, WNK3, RUNDC3A, MBOAT2, MT1H, FOXD3, NKAIN1, ANKLE1, KRTAP2-4, ZFPM2, UGT3A1, GAGE13, ELAPOR2, KLK7, HMGA1, SLC12A5, GAL3ST3, TNNT1, OTOF, CUZD1, CDKL2, PLAG1, BIRC7, NTN3, PVALB, GFAP, CRTAC1, KCNT2, CALB1, ASXL3, SDR16C5, PRSS50, SLC6A11, ADRA1B, FOLR3, CDH18, FBXO17, MEOX1, SCG3, HTR6, TRIM54, PROK2, B4GALNT1, FBN2, GPR158, B3GALT1, INHBE, CDK5R2, DSEL, GRB7, GABRB2, ZFHX4, SLCO3A1, HOXA1, PWWP3B, ADCY5, IGLON5, MEIOB, CACNA2D2, LGI2, MYO3A, NR0B1, PHOSPHO1, SPOCK3, KCNQ5, SCN9A, ATP11B, WNT3, CLDN9, FAM110B, HPCA, NECAB1, GAP43, LRFN1, FRMD5, CBS, TENM3, HOXA4, SLC44A5, ENHO, TSPEAR, SYNDIG1, GAGE10, S100A5, SLC6A17, DSC3, VGF, GALNT14, FN1, XAGE2, CLDN16, FAM24B, PKIA, KLRG2, NRG3, ISM2, IGF2BP3, RNF182, EYA4, MAFA, KRTAP2-2, CNTFR, KCNK2, ELOVL3, ARSI, SLC7A10, PNMA2, KCNT1, CFAP20DC, ART5, DSCAML1, SOBP, RYR1, SOX11, PLAC1, CNNM1, CALCB, UPK3B, RASL10B, DLX4, FGF12, CDH6, PCDH9, COL8A2, TMEFF2, MUC15, DES, CAMKV, MYT1, FOXI3, MAGEA1, SLC6A12, STAC, GRIK5, RGS9BP, THBS2, ARK2C, IL11, LMO1, PCSK1, PITX3, PEG10, RSPO4, ELFN2, SLCO4C1, ZDBF2, SH2D5, NXPH4, UGT3A2, CGB2, MAP3K15, NKAIN4, HOXD1, PDE6B, PTX3, GRIN2B, MLLT11, FZD7, LIPC, VSIG10L, BEND6, CPVL, SLC16A10, ME1, GDF1, ABCA3, SNAP25, ARHGAP29, EPHB2, CYS1, GPR19, FIGNL2, PLPP4, ARL4C, FSD1, ACTL8, ZNF488, RNF212, DUSP9, DNAJC6, ADRA1D, POU3F3, GAGE4, CACNA1B, DLGAP3, TP53TG3B, CHD5, DTNA, GPC5, IQSEC3, S100A1, BTBD17, SUSD4, HOXD13, KCNJ16, MAL, KIRREL2, CLDN1, PCDHA11, ALK, UPK1A, TCEAL5, ZNF311, TRO, AURKA, ALX1, CCDC8, ADORA1, GAGE2D, PBX3, CAVIN4, HTR2C, FIGN, HERC5, PRRX2, RBP4, PDE3B, PCOLCE2, ALPK2, INS-IGF2, ZNF835, FST, P3H2, PTGIS, MYOD1, AKAP12, KIF5C, TDRD12, CRYAB, SUGCT, LRRN4, BMP7, PNMA3, RAB39B, LBP, AARD, POPDC3, DPYSL5, TMEM169, FOXE1, SLC6A15, SRPX, OLFM2, ZYG11A, GPRIN2, PTPRN, LRP2, TMEM63C, APLP1, ZNF679, PXDC1, CALY, GALNT15, PGBD5, UCHL1, OTX2, GAGE12D, IGF2BP2, ANKRD2, RBP2, ADD2, FXYD1, PRELID3A, LRRC3, CTCFL, AP3B2, MED12L, C5orf46, FXYD6, ICAM5, CORO6, JPH2

Column: oncotarget-08-34534-s006.xlsx-OV-Symbol
Caption: Supplementary Table 7 presents the numbers of DE genes between highly-advanced and lowly-advanced cancers. **Supplementary Tables 8**
Genes (36): HAND2, CADM3, RARB, RAMP1, FAM180A, RPS25, PDGFD, NOP10, PLPP4, OST4, TMEM205, TPT1, TMT1A, OMD, CALB2, BCHE, RPL28, HOXA5, MYL9, MFRP, HOXA2, POLR2L, TCEAL7, PDLIM3, AQP1, MYL6, EPYC, CASP4, PODNL1, ATP5MG, MEOX2, PLPP1, OAT, HOXA3, GNG12, CCDC80

Column: oncotarget-08-34534-s008.xlsx-CESC-Symbol
Caption: **Supplementary Tables 10**
Genes (30): RASL10B, SUSD3, FSD1, GRM4, MLLT11, PRELID3A, SLC38A3, TGFB2, FAHD2B, CPVL, FHOD3, ISYNA1, KIF7, SYN1, EPHB2, WTIP, COL2A1, ECEL1, BCAM, ASPNAT, EFEMP1, CCDC169, SOHLH2, KCNMB4, FNDC5, FADS3, ELOVL2, BAG2, CABYR, ARHGAP29

Column: oncotarget-08-34534-s008.xlsx-ESCA-Symbol
Caption: **Supplementary Tables 10**
Genes (73): ZNF280B, ST3GAL6, FZD4, DRC10, PABPC1L, RASSF4, GALNT16, AGT, ABCC4, KLHL23, ARHGAP29, RNF157, PLXND1, GPBAR1, TRIM71, NR2F2, SSX4, ACVR2B, LGALS12, GRIA4, PALM3, ZSCAN2, HAVCR1, THPO, KAZALD1, IGDCC3, CHPT1, SLC16A10, CHST13, NID1, SLC19A3, RTL1, KIAA1549, MAK, CLMN, SOX4, BMF, GPR137C, HGD, MACF1, PRTG, RHOBTB1, HRCT1, PRSS35, TNS3, ANKRD1, SERPINA1, GLCCI1, VASH2, MGAT4A, LAMB1, E2F5, THSD7A, SERPINA5, DENND5B, CHKA, ARRB1, ST6GALNAC3, LY6H, ANO7, GRB14, CLDN9, PPM1H, EFHD1, NMUR1, DCX, MRO, CPA2, RASL10B, ADCY6, MERTK, CLDN6, SLC2A2

Column: oncotarget-08-34534-s008.xlsx-HNSC-Symbol
Caption: **Supplementary Tables 10**
Genes (506): ATP6V0E2, NLGN4Y, CENPV, IDO1, CHRDL1, P4HTM, NOS2, SYDE2, REPS2, TMEM255A, AGR3, ARHGAP26, PLA2G2D, ZNF541, HESX1, KEL, ACP6, DCHS2, MYO3A, LAG3, PRH2, ABCA3, IL12A, E2F5, AP3B2, ADGRG5, ANO4, MUC13, EBI3, SLC7A2, DNAJC22, CLUL1, KLHL35, FXYD2, KRT86, CLU, FGF2, MAP7D2, TJP3, SIX2, ZNF488, BMP3, ANKRD34B, BIRC3, KASH5, FOXD3, NWD1, AS3MT, JAK3, ARHGEF33, PNMA3, SVIP, CFAP91, PBX4, B4GALNT2, TMSB15A, TLCD4, KCNS1, NTNG1, KIRREL2, RBP3, BEND5, KCNA2, SCARA3, SLC12A7, FCHO1, CAPS, DMRTA2, GALNT17, SYNPO2, C1QTNF4, CALHM6, ERO1B, MYB, MT3, ANKLE1, GABBR2, CADPS2, PDLIM3, LTA, TRMT9B, ECHDC3, PAK3, CD8B, SNX31, GOLT1A, ANKRD65, PLA1A, REEP2, GPC2, MIOX, CYP4X1, AMY1A, HIF3A, RNFT2, MESP1, RDM1, FDCSP, HPDL, PVRIG, IRAG2, ENPP6, MEI1, TESMIN, SP5, ORAI2, MAP3K14, CDCA7, NCR3, RAB42, NFIB, APOBEC3G, ISM2, PON3, AMY2B, SIMC1, UCP2, HMX2, ZFR2, CBS, EYA1, GZMH, GPR137C, RORB, SOX30, ZNF683, CCDC74B, ZG16B, RIBC2, PEG10, CLDN3, GLB1L2, RNF157, RORC, LURAP1, ABI3BP, TLCD3B, DISP3, MIA, TMPRSS3, CCL19, SIX4, C5, COL9A2, TG, ERN2, TEX15, KHK, ZPBP2, SP9, TBL1Y, IL17RB, PSIP1, C3, XKR4, ADCY5, EBF4, CHAD, POU2AF3, CYP1B1, COL19A1, LRRC4C, DAGLA, NUDT10, WNK2, ICAM5, SLC60A1, PODXL2, C7, CD79B, PCDH8, NKX2-4, M1AP, TSPOAP1, SPIB, DNAH11, BEX2, CCNI2, SLC2A4, FAM221A, RRM2, EMID1, CAPN6, FOXJ1, ACBD7, LIFR, LRIG1, GIPC2, LTB, FHOD3, SMC1B, YBX2, WNK3, UBASH3A, PAPSS2, SEMA3E, LY75, SLC27A6, DMC1, SLC16A8, SV2B, TLX2, NPHS1, ABCA2, RPS4Y1, IQCN, SYNGR3, DEPTOR, STATH, NKX2-3, WSCD1, OXER1, MAMDC4, ZMAT1, EFCAB6, ARHGAP4, ADAM22, COCH, CPEB1, MPP2, TMEM52, PRSS21, GKAP1, UPB1, EXOC3L4, NR3C2, ENPP5, ASB9, TMEM139, RBM11, HLA-DOA, LOXL4, CR2, B3GALT5, CCDC60, CCDC74A, TYMS, PTN, MGAT3, TCEA3, ZNF280B, SIM2, EIF1AY, ZBTB8B, MEIS1, FAXC, TCP11, KCNJ10, ZIC2, NUP210, SLC10A4, CACNB4, KBTBD12, KRT19, STK33, SYCE2, SAMD3, FXYD6, HLA-DQA1, ADAM28, PKDCC, EPYC, HOXB13, LRRN1, LTF, TMSB15B, ZFP3, CXCR3, INSM1, CCDC8, SYNE4, TMEM270, SIRPG, PLEKHB1, SIM1, PPP1R1B, NUDT11, MAPK4, NFE2L3, MAP4K1, KDM5D, LCK, CDKN2A, CRB2, ZMYND10, ZFY, ATP2A3, KRT8, COL4A4, RHEBL1, PTPN7, DTX4, RNF207, IGFBPL1, PIWIL4, SIGLEC11, FBXO43, ISL1, IL15, APOBEC3H, WFDC2, ARK2C, SH2D1A, MAJIN, CD72, LIMD2, MYCN, GCK, USP9Y, ZDHHC2, TDRD10, GBP4, FCRL3, ERAP2, TLX3, SLC1A1, ZAP70, HVCN1, RHBDL3, CLDN9, PBX1, XKR5, SPOCK2, FCER2, TDRD5, HNF4G, GZMK, FAM3B, EPHA6, RPS6KL1, RAB39B, LHX2, GDF5, AMOT, CLGN, RIPPLY3, ZNF157, ZCWPW1, FAM184A, CCDC28B, PDE6A, ENOX1, CCDC160, LYPD6, TMSB4Y, BCL2, YPEL1, OLFM1, EYA2, CYP27A1, IRX6, PAX6, PARM1, BTNL9, ZCCHC18, KCNB2, IL22RA2, SLC6A16, SELENBP1, DEPP1, SIT1, CHDH, MUC2, DNAH7, ZYG11A, PHGDH, TRAF1, GNAZ, KIF25, PNCK, NEURL1, UBD, CAMK4, MECOM, KLF15, PRKAA2, CCR10, CGREF1, SSTR2, VPREB3, NPPC, AR, INA, TSPAN8, ALDH1L1, MUC16, KATNAL2, GPR18, GPAT2, NEXMIF, CX3CL1, WNT1, PXYLP1, DDX25, KRT36, NECAB1, PRG4, PTH2R, FOXA1, MELTF, RAMP1, SOWAHA, STAG3, SYCP2, VCAM1, GLS2, MDK, GABRP, POU4F1, SUSD3, CD19, RANBP17, SMPDL3B, ASCL4, KRT7, ISYNA1, UTY, GARIN5B, ICAM4, SHISA3, IL17REL, AK8, RTL5, NEFH, FN3K, PCLO, RASGRF1, TMEM150C, C1QL1, CHPT1, ACACB, GRIN2C, CCDC146, FAM171A1, SNCG, NSUN7, FCRL4, SHCBP1L, KLRB1, HMSD, WNT10B, C5orf34, CDKN2C, HUNK, TMEM200C, CR1L, CD40, CST1, HMGB2, SPEF2, SHISAL2A, ECRG4, CLDN10, GRIN2A, TAF7L, IRAK3, ODAM, PLAC8, C9orf152, IL34, SLC14A1, FAT3, TLE2, TMIGD2, PDE6B, IL2RG, C14orf39, OCA2, FAM163A, ADGRG2, SLC44A4, IKZF3, KREMEN2, ASPHD1, ZNF239, RNF150, NT5M, CAPN13, SH2B2, CTSE, PLEKHS1, BCL2L14, ASRGL1, SLC29A2, PI16, CP, PLD5, TCERG1L, COL4A3, SKAP1, ADARB2, PKIA, LRRC75A, HAAO, FAM81A, ARNT2, PDCD1, CLIC5, CRACR2B, DDX3Y, N4BP2L1, ZNF620, NPTXR, FOXG1, NRXN1, ALKAL2

Column: oncotarget-08-34534-s008.xlsx-KIRC-Symbol
Caption: **Supplementary Tables 10**
Genes (472): MSX2, C5orf46, FANCA, CTHRC1, WFDC3, KLB, SLC7A7, JAKMIP1, SBSN, TMEM158, CD3E, RARRES1, MELTF, GRIK4, INHBE, G0S2, CPN2, RUNDC3A, WT1, NIPAL4, SLC12A8, TMEM45A, FGA, PITX2, ZNF365, ARSI, INSL3, KDM5D, MMP12, SAA2, NPY4R, CHRDL1, NUF2, TLCD1, KCNK17, VTN, SLC7A5, F2, IGFLR1, OTOF, RAB26, NKAIN4, RAB42, TNFRSF9, KCNN4, CCL19, MXRA8, PIMREG, CXCR6, CDK5R2, TNFSF12-TNFSF13, FCGR1A, SLA2, TOX, ITIH3, B3GALT5, TNFSF14, APOC1, EPHA10, TF, PI3, PADI3, APOE, LTA, AKR1B10, KLRC2, CXCR5, TREM1, GPD1, PYCARD, FCHO1, UGT1A10, IGFN1, MEI1, PRAP1, HAMP, CAMK2N2, ITPKA, COL22A1, EIF1AY, IGFBP1, L1CAM, CIDEC, UBE2C, FKBP11, C3, TLCD3B, ASPM, DNAH3, CD8A, ADGRE1, CEP55, BASP1, EPS8L3, MISP, STRIP2, HOXB13, LAT, NICOL1, PSAT1, MSC, RYR2, PLA2G2D, PLA2G2A, SLPI, PTPRN, MAP7D2, PTK6, C1R, UBASH3A, WFDC5, ELAPOR1, FAM20A, SLC17A9, CP, CRP, RGS20, C2CD4A, TBC1D10C, APOH, CXCL1, CCNA1, CXCL5, GRIN2D, RRM2, TSKU, OLIG1, NEB, CHRDL2, DDX3Y, MUC17, CDH15, NCAM2, CARD11, DAW1, SPIB, SPHK1, TNNT1, PTPRCAP, MNX1, JSRP1, EN1, TUBA4B, CYP4F3, COMP, PYCR1, IL2RG, ZBED2, ITIH1, KRT25, PODNL1, MTTP, APOBEC3H, LAMP5, TBX18, TTLL6, CD72, NEIL3, PLTP, TIGIT, TGFBI, HLA-DOB, GXYLT2, DUSP9, GBP5, PAEP, TRIM36, HP, CLGN, SLC15A1, CD7, XCL1, WNT7B, CDHR1, ADORA1, C2, LRG1, TPX2, COL7A1, PLAUR, XDH, HCST, FOXM1, PTTG1, SLC18A3, DNAJB13, FAM151A, RASGEF1C, HTRA4, CD177, KCNS1, KISS1, TMEM266, LRRC8E, PRAME, TUBB3, ABTB3, LRP8, ADAM12, MARCO, IL1R2, TRIB3, ADTRP, JAK3, SLC35F3, PDGFRL, CLMP, GZMK, MYBL2, UGT1A8, TUBA3C, CDCP1, ASIC1, NEK2, ADAMTS14, NTNG2, SIRPG, SEMA3C, TPSG1, ICOS, PLK1, PRSS3, DERL3, ATP1A3, TMPRSS6, GREB1L, HMMR, LYPD1, SIX2, SPINK1, SH2D2A, FGF5, DNAJC12, NOD2, JAKMIP2, CALHM6, GPRIN1, FABP6, EPS8L1, SIT1, CTXN1, MAT1A, REG3G, CYP2C9, IGF2BP2, GREM1, SAA4, HPD, ADGRB2, MAGED4, IL9R, CYP4F11, S100B, HAGHL, APBA2, SERPINF1, CTLA4, CPNE7, CRYBG2, RNASE2, APOC2, PDCD1, PTHLH, FOXP3, PANX2, TUBA3D, C11orf86, ACAP1, STEAP3, PITX1, ASB2, ALDH1A3, PDPN, CD2, MAGED4B, IGF2BP1, FGG, ONECUT2, GTSE1, CD38, MFSD2A, MZB1, TUBA3E, ZBP1, HJURP, CCNO, BATF, SOCS1, ASIP, ENPP1, SLC52A1, DMRT3, MAP4K1, PSTPIP1, C1S, PRIMA1, SDS, IKBKE, SHOX2, BUB1, RPS4Y1, UTY, CCL26, TNFRSF18, CILP2, IRF4, SALL4, FZD2, CCN5, ZNF683, ACHE, SLC13A3, CYP24A1, ADAM8, SLC6A20, C1QL1, CD79A, CPA4, DNER, ATP8B3, RUFY4, KCNG1, RDM1, TENM3, CEMIP, CDC25C, GJB2, SP140, TNFRSF6B, PPP1R14D, LAG3, SLC34A2, SULT2B1, MUC13, FLNC, PMCH, APLP1, SLAMF8, FDCSP, GPR35, SLAMF7, KIF20A, FASLG, IBSP, GAD1, PTPRH, CD8B, PTPN7, KDELR3, CENPA, CD19, GPR84, IFNG, PI15, DUSP2, SCNN1G, IGF2BP3, SLN, IL34, LRRC15, CDC20, CHI3L2, SRPX2, MOCOS, PTGES, PKP3, CPZ, ANGPTL8, CD70, CARMIL2, PKD1L2, WIPF3, CNFN, NELL2, HMGA2, HCAR3, AIM2, CREB3L3, LTB, HOXA13, AURKB, MUC12, OSM, TRPM8, HLA-DQA2, ZFY, IGDCC4, ZP1, CXCL13, BIRC5, DGKG, SPINK13, IL20RB, GPR15LG, RFLNA, CXCR3, CFAP47, SLC38A5, SPTBN2, HCAR2, SP5, CCDC78, KIF14, ARX, JCHAIN, DLX4, MMP9, BCL2A1, LRRN4CL, TCHH, LAMB3, FCRL5, USP9Y, KIF15, UNC5A, IQGAP3, UGT1A3, LGALS12, H3C4, CLMB, ITIH4, EPHA6, PPDPFL, CDCA3, MMP1, AQP9, IRX6, KIF18B, CD3D, CADM3, ROR2, APCDD1L, IL6, TRIM54, ADGRF4, GFPT2, GYG2, NKAIN1, ZIC2, ANKRD22, SERPINA3, PCBP3, SAA1, UCHL1, MDK, VSTM2L, SLC4A3, ADAMDEC1, LILRB3, TFAP2A, NLGN4Y, C8G, XCL2, BEND6, POU2AF1, CD27, CYP4F2, TMEM92, PPP1R1A, SPOCK1, EFNA5, TROAP, UNC93A, GALNT17, HPR, PPP2R2C, WNT10A, TNIP3, CCL5, LBP, HCN4, COCH
